Gene lists read by software from the paper's tables and supplementary files (Rummagene). Names were converted to human gene symbols, whatever the organism studied; row order is not kept.

Genes (1233): TELO2, SLIT1, MDK, PLIN4, DOP1B, NAGLU, ANKRD44, EPDR1, SERPINB9, SBDS, BACE1, CRYAB, ALDH2, DNAJC12, NES, SMOC1, FXYD1, AQP4, MRPL18, WNT4, ARHGEF1, TPD52L2, ASPA, PLEKHF1, EPB41L1, RNF167, CCDC90B, ACSL3, GRN, TMEFF1, ABCA1, RPL11, SLC23A2, NT5C3B, M6PR, NCSTN, TSPAN5, PDLIM2, ATOX1, JUP, MXRA8, ANKRD46, RAB18, BLOC1S2, SPOCK3, UNK, LRP1, SYT5, CD44, KLHL26, SNX2, EIF1AX, SERPINE2, EEF1A1, PRDX4, CAPZB, CST3, HHATL, GOLPH3L, DDX23, ITGB8, CLMP, GJA1, PRDX6, SHTN1, STX18, GULP1, IGFBP7, PPIL1, STOM, MCAM, STARD3NL, GSN, DNAJB11, F5, RPL39, NXF1, AGTPBP1, TPM4, TRAPPC1, PLS1, NOMO1, TSC22D3, PDZD11, LIFR, NIBAN2, RPA1, MKRN2, LMCD1, PALD1, ITIH2, HYKK, GLYR1, MOB3B, CAVIN3, SRRM2, PTGDS, TALDO1, DEGS1, NUDT14, SOAT1, HEMK2, KLK6, CTSS, MPST, ITGB5, HK2, MLC1, MAP4, CHADL, STAT1, CLNS1A, EFHD1, EXTL2, MAN2B2, RPA3, FLNA, ARCN1, AASS, KARS1, ANXA4, CCS, PHPT1, ARL8A, COL25A1, TMEM63A, HYOU1, PTPRT, RPS12, CNPY3, MVP, NQO1, UGDH, SDF4, SNW1, LIMK2, TMEM160, GNPTG, RFTN2, RTRAF, GALNT14, PPP6R1, TLN1, H2BC21, FUBP1, SIN3A, DCX, PLCE1, TRAPPC9, GCLM, HADHA, GALNT2, TGM2, LAG3, ABCC4, ENDOD1, PYCARD, CSRP1, PMPCB, BMERB1, TBC1D5, ABHD12, NEFH, ABCC5, VSTM2L, THBS1, TMEM63C, NOL3, ARHGAP12, PDIA4, GLIPR2, CTSD, SOD3, BOD1, SPNS1, TMED7, GTPBP2, VWA5A, HTRA1, VIM, PCNX3, ADSS1, TM9SF2, CD68, RPS26, CLCN4, NEK9, PADI2, TIFA, ZC3HAV1, BDH2, POFUT2, CHMP1A, ADAM17, SERPINI1, SEC16A, MAST4, LPCAT3, CKAP4, CPT2, SCN1A, DCTN3, BAG1, ENPP5, KCNH1, SEC24A, WLS, CD34, NUB1, PREX1, SCRIB, S100A1, AKTIP, SFXN5, POGLUT3, MICAL1, ALDH1L1, GLMP, PYGB, ERI3, RAB2A, TMEM208, LAMP2, PSMD8, DHRS1, RBSN, ABHD14B, PSMB10, TM9SF1, RLBP1, NCF2, ACTB, UROD, APLP2, ADH5, TMBIM1, DDX3X, C1QA, TSSC4, CACHD1, IRGM, ME1, SLC39A11, GCDH, HEXB, SEC14L2, BCAP31, RNF41, PCDHAC2, DAGLB, GNE, ATP9A, EEF2K, PARVA, LAP3, PFKFB1, DNER, ERP29, TMED10, PCYOX1, PI4K2A, STMN3, CAMK2B, DPY30, DOCK2, TMEM179, STMN4, QKI, FASN, SUPT6H, PSD2, COG2, HSPB6, FKBP5, VKORC1, CLSTN1, NENF, STAU2, ASPH, SPART, LDAH, GAL3ST3, CTSL, SLC1A5, APBB1IP, PLEKHA7, CAMK2N1, CDC37L1, PDXDC1, LAMTOR2, RPL28, ARHGEF26, RDH11, IGSF11, PGD, HIKESHI, ICAM1, ANKH, IQGAP1, MSMO1, DISP2, PLGRKT, HSPA5, COCH, S100A11, ACO1, EIF4A2, PPWD1, FSTL1, LONP2, RRAGD, ASRGL1, TMEM106B, ATP6V0A2, ERMN, LYNX1, PIP4P2, SLC38A3, ENTPD1, NRXN2, ARHGEF40, CTTNBP2NL, TCEAL5, KIF5B, TAGLN3, ACSL5, MTRR, GRSF1, RPL29, PREX2, CCDC92B, OSTM1, IFNGR1, TKT, AHCYL2, NUP62, ENPP2, TAX1BP3, BUB3, HADH, MNAT1, AMT, STAT3, KCNH2, DDX19A, RHOBTB2, STX6, MOBP, MOCS2, VPS41, NTN1, APH1A, PLTP, RPL19, HADHB, ARHGAP18, FBXO22, NIBAN1, CLCN2, PRKCQ, PTS, CAV1, RDX, SNX5, DNAJC10, GAB1, VCP, FRMD8, UCN, GTF2F1, TTPAL, EEF2, VAMP5, CNPY2, S100A4, ERAP1, SLC44A2, CMPK2, LRIG2, SOD1, RPL35, RPS11, APEH, TGFBRAP1, DBI, CTSZ, GAS6, HNRNPD, FAM20A, TRIM46, SH3BGRL, TPM3, GALNT16, LRRC8A, IFT81, NUDT16L1, ARHGDIB, ULK2, SLIT3, CPNE3, CRTC3, LGI4, ABHD8, SPRED1, SREBF2, TXNDC12, NLN, CACFD1, IGDCC4, KCTD8, IDH1, PPIH, TM9SF3, KCNE5, RRBP1, TOM1, MAN2C1, CTPS1, PLIN3, RCE1, APOE, PON3, PSMB3, PSMA2, IDI1, PSAT1, NPNT, PNP, RPS27L, PLA2G6, TTYH2, EVI2A, NSG2, CRELD2, UBE2H, RPL12, INPP5D, AMER2, VAMP7, GGACT, HSP90B1, SCP2, NAMPT, TUB, ANXA7, GLUD1, KIF21B, ABCA9, GNA13, CSK, TRA2A, ARMC1, AMDHD2, TMEM63B, NAA30, SLC14A1, PITRM1, SLC20A1, TOR1AIP1, F11R, PLXDC2, CLDN11, RIPK1, BMP1, HID1, RPL22, SEMA6D, GPSM1, COBL, SYT13, EPRS1, PNPLA6, GOLPH3, VCL, VAMP4, CD14, WASHC5, CTSF, FAM177A1, FBXW11, LRRC1, PLA2G7, DAXX, UFL1, CALU, HCLS1, AXL, SDCBP, RHBDF1, RAB38, TNFAIP8, PPCS, FUS, LGMN, TGFBI, HMGN2, ATG9A, PWP1, MKNK1, SLITRK2, PCDHGA11, PLXNB2, ELP1, AGT, SYT9, ALDH3B1, ECI1, PSMD12, CLIP3, VTN, BAX, TSNAX, STK11IP, VWF, PNCK, TGS1, LPL, SCARB2, DECR1, MYO1C, ITGAV, IL16, SPON1, LBHD2, ARPC1B, ADNP, ABCC3, SLC22A5, CRIP1, PNKD, RPL7, SLC2A13, CTSB, HMGA1, MIF4GD, DOCK9, VANGL2, NRXN1, RHOC, STS, GLDC, SLC9A6, PPFIBP2, MYO1E, HERC2, FARSA, GSPT2, BORCS7, SLC10A4, STX12, RAB13, SLC25A1, NAP1L1, RSU1, HSD17B7, RPL38, GPR155, LZTS2, ARFGEF3, ZEB2, SEPTIN2, LGALS1, MSN, MRPS30, SNX3, MOV10, PGPEP1, RPL10A, ACTN4, NELFB, CCN3, CFAP410, TST, PRMT5, PNPLA7, AP4S1, PSME1, SPTAN1, ADPRH, PLPP4, SHMT2, B4GALNT1, VPS39, CDK4, S100A5, ITM2B, TSC22D4, KLHL29, PLBD2, RPL9, TM9SF4, OPTN, JAK1, ANXA3, KCNH5, SGPL1, PLD3, APOD, PEA15, NPC2, PSME2, USO1, WASHC3, NPC1, PAPSS2, SCFD1, UTP14A, STK10, BLVRB, SLC22A4, AKT2, RPL31, TMEM230, RPL23A, TBC1D25, ZDHHC20, VRK1, NECAP2, ISOC1, GMPR2, AIF1, SAP18, METAP2, IPO5, PLCB3, HSPA13, PACC1, PDE4DIP, RAB33B, AS3MT, CHSY3, PTPN12, IRF3, FBXO6, RNF13, EEF1B2, GM2A, RRAGC, FUCA2, PALS1, MYH9, TCF4, R3HCC1, ATP8A1, CPOX, MYH14, SLC25A18, FSTL4, SPSB4, TAB1, ITGAM, STX8, NPL, H4C1, TJP2, CLN6, TREX1, PARVB, ASAH1, LSM7, GPRC5B, GIT2, KCNK10, BLOC1S1, SUGCT, TRAPPC6B, LAMP1, MAPK8IP1, USP33, ISYNA1, PSMB7, TUBB6, FHIP2A, SLC7A4, SCUBE1, HYCC1, FRZB, LYN, CTSC, SEPSECS, PSMG1, HMGN1, MMAA, PARP12, NPEPL1, C4B, HSD17B4, PNN, MAPK3, VMP1, S100A10, LRPAP1, CLU, MROH1, GOLM1, HEXA, STT3B, PUF60, MAPKAPK2, LGALS3BP, FRAS1, GBP4, CSF1R, ERBIN, SCRG1, ODF2, PDIA3, S100A13, TULP4, TNS2, PGRMC1, SLC7A2, KCNH7, CRYBG3, SNAP23, RSPO2, SIDT1, GBP7, SYT11, NSG1, ANAPC1, RAB2B, EDIL3, PHLDB1, SNX13, RCN2, ITGB2, CASP3, WASHC1, AHNAK, ABCD1, DOHH, VASP, ATP1B2, SDSL, GYG1, FRMD6, RABGAP1, RAB6A, IGFBP6, PTPN1, EPHX2, NPRL3, BOD1L1, PTPRC, ALDOC, CCDC47, RER1, NSDHL, PHKG2, SCG3, GALM, TMED9, DARS1, PLEKHO2, ALG9, LRCH3, PLEKHG3, COPB2, MAP3K20, SQSTM1, CXCL12, UQCC4, ARHGAP10, THOP1, APEX1, SELENOT, ELP6, UBE4B, FASTKD4, ITGA7, CLIC4, SDC4, RPL5, LY86, CTSA, KPNA3, EML3, MYL6, VPS35L, LRP4, LPIN1, SCRT1, DGKE, CNPY4, PLXNB3, LRRC20, ACY1, FLRT2, PLEK, FAR1, PRDX1, PPP2R5A, TRIM56, NAPRT, TRIM25, SULF2, KIF13B, NHLRC1, PTPRD, NUCB1, MSH6, AMPD3, RAPGEF3, STOML2, NELFCD, BICD2, SNX1, SIDT2, SERPINF1, PDIA6, TRAM1, ITGB1, SLC2A6, SEMA3E, CNN3, VAT1, ILK, FABP5, TMED4, MAP2K3, SF3B6, DNM2, RPL26, TMEM165, EXOSC8, SPARC, MAN2B1, SFR1, RAB14, COPRS, CUX1, PTN, ELMO2, SGSM2, CIAO2B, COL19A1, ATP9B, ADIPOR1, RINT1, TPP1, LAMTOR5, COX17, FAT1, ANAPC5, FLNB, PPTC7, LRIG1, S100A16, VPS33A, CANX, FARP1, PRKRA, NDRG4, RNF181, GGH, GNPDA1, DDAH1, CC2D2A, PLCG2, PIP4P1, TSN, SFRP1, TGM1, IFT122, KIF1C, CYB5R3, CREB1, WNT7B, RUFY1, PARP4, PRODH, PDLIM4, RUNDC3B, CYP7B1, SNX29, NT5C1A, FLNC, LGALS8, ERLIN2, ARSB, GOLM2, ALDH1L2, C1QTNF4, SNF8, FBXL2, SNX17, PSME3, GALNT9, ANKRD13A, GOLGA1, RPS27A, GSK3B, NTM, UEVLD, ECI2, ZCCHC14, RAB33A, CHST1, SIPA1, SNRPA1, NCKAP1L, CPT1A, SLC12A9, TBCB, BCL10, SCAP, COIL, PTBP1, VMAC, MYO9B, IGFBP5, SIGMAR1, CLSTN3, MRPL43, GLA, ITGA3, FLT1, PSMB8, GBA1, ITPKB, COG8, GABRD, HS1BP3, NOD1, TBC1D14, PCDHGA5, RALB, WASF2, SPCS1, VAV1, MYG1, RNF130, ARL8B, IFT27, CPQ, CERK, SLC1A4, RAB5IF, MRPL47, FHIP2B, UBL5, ARAP1, MKS1, TCIRG1, ZFYVE21, PMVK, GDPD2, DDAH2, SORT1, TMEM35A, PAQR4, NEBL, DPP7, GMPR, SAT2, GALK1, HSPB1, MARCKSL1, AGPAT3, AHNAK2, ASCC1, PDZD8, B2M, GRK2, FARSB, BICD1, GCAT, CSNK2B, TJP1, MCUR1, EZR, ADAM10, H1-4, H1-2, MVD, BSG, OSMR, ACVR1, PCYT1B, TRIL, RABEP2, EIF3A, PMCH, STX7, SPOCK2, GUSB, TRADD, MACO1, LARP6, HK3, RPS4X, RGMB, ABCD2, ALG8, ECHDC3, PPP2R1B, RELL2, SERINC3, FERMT3, DKK3, CTNNA1, HP1BP3, BDNF, TMEM147, DHFR, UAP1L1, NDRG2, SLC38A7, RGS10, GFAP, MAP2, RIDA, RUNDC3A, TMCO6, KCNQ2, PEPD, OMP, TF, CLCN6, THBS4, ITGA6, CAND2, SYVN1, TMLHE, AP3B1, MYO6, RUFY2, CAPG, AFAP1, RAB3IL1, RCN1, EPHX1, COX6C, CD109, SYT4, RASA3, TAGLN2, PDE8A, HYPK, ATG3, ACP2, HSPA2, TRAPPC2, DNAJC2, SWAP70, SCAMP2, SSR4, LXN, CAP1, HSPB8, GNS, FMNL2, NOA1, MAP3K4, MVK, SQOR, FADS2, MPEG1, BMPR1A, MARS1, OPLAH, ADA, ENTPD5, CKB, UGGT1, ANXA5, EIF3H, TMEM205, RPLP0, FAM3C, METTL14, GDAP2, TCOF1, PPP1R18, SPATS2, C1QB, PLXNB1, CLIC1, RABAC1, SEMA5A, COPE, LIPE, ERH, LPCAT2, RNH1, CDC34, P2RX7, PPIA, SAMD12, IMPACT, RGCC, RPP25L, FCHO2, PLEKHB2, CRIM1, EFEMP1, SERINC1, PTRH2, PTGR2, GBP2, EMC8, FTL, RAMAC, TPM1, PLD4, SURF2, INPP5F, GPT2, PSMB9, COLGALT1, GPC1, ITM2C, SZRD1, TMEFF2, LGALS3, ENTREP1, RPL27, EIF3D, DOCK1, FOCAD, ITIH3, MYO1F, KCNN3, SPHKAP, CAPZA1, SH3PXD2B, FABP7, ANO6, SPOCK1, FNTB, ABCC9, CSNK1D, GPAM, CX3CR1, ECH1, GPR37, PLEKHH3, CLCN7, AGL, GLT1D1, ARNT2, NUDT13, PTGS1, P4HB, GMIP, DESI1, DCLK1, DHDH, ABHD17A, PITPNB, BORCS6, IL33, RIGI, CLCN3, COXFA4, DDOST, RALGPS1, FNTA, JAM3, ENPP4, COG1, PSMC2, TM7SF2, OAT, SORBS1, DIPK2A, JAKMIP2, RAB9A, TRIP4, ATP13A1, ACLY, DPH1, DPM1, ABCA2, PDLIM5, TDRD7, EIF2B4, MTRES1, CARHSP1, ABCA3, NR3C1, PAPSS1, TGOLN2, TMSB4X, MACROD1, VPS16, BORCS5, SLC36A1, PPIB, ISY1, KDSR, SH3TC1, PSAP, VSTM2A, NELL2, SPG21, LMBRD1, DYNC2LI1, XDH, VPS11, FEZ1, DIPK1B, LRRC59, PSMA4, PCNA, FDPS, APLP1, LIMA1, STARD3, ATP6V0C, PCDHGC5, GSTM1, ADD3, OLFML3, PTPN6, APP, GJB1, PSMD6, EPHA8, SLC1A3, RDH14, VCAM1, ORAI1, CDC26, DNMT3A, LCP1, IFNAR2, NTRK2, ST6GALNAC5, LSP1, RPS2, VPS18
Column: ADVS-12-2409318-s002.xlsb-TableS19-Unnamed_10

Genes (109): EPHB6, PPA2, CLYBL, PZP, IFT22, UCHL1, CIBAR1, PLG, EVA1A, LSS, VIPAS39, HP, DIRAS1, BDH1, SLC35F3, PIP4K2C, FN1, ALB, TMEM177, CHD2, KRT20, OSBPL2, YIPF1, GAA, SORBS2, ASCC3, KCNC2, UPF1, PTK2B, ACADM, RASGRP1, C11orf68, F8A1, CAMK2G, C3, NUMB, PACSIN2, RNF121, MIGA1, TIAM1, NUCKS1, ACTR1A, APOA1, HOOK2, PSD3, MRI1, TUSC2, SRCIN1, CLIC6, RWDD1, PNPT1, DLGAP2, FKBP15, IQSEC1, DENND5B, SC5D, DCLK1, GRM5, FGG, CPNE8, PIPOX, BRAF, EPM2AIP1, BRD2, RPL10, COMMD6, PIGK, PA2G4, IFT74, LUC7L, GRIA3, MED14, LZTS1, XYLT1, CSPG5, ADGRB3, DHODH, EDC4, LRRFIP2, FUNDC2, BRD4, EIF4A3, DHX30, HPX, NGB, JPH4, TBCE, RETREG2, DENND6B, MTDH, DHX29, PAN3, VAV3, SLC4A10, GSK3A, FGA, ARMH3, PPM1F, KLHL5, FUT9, FAM131B, TTR, FAM163B, DDX3Y, ARPP21, PPP1R3E, PSD, ATXN7L3B, MTM1
Column: ADVS-12-2409318-s002.xlsb-TableS19-Unnamed_11

Genes (1041): SHANK3, TMEM68, ATP5F1A, AGFG1, TNIK, PCDHGC3, DENND1A, USP10, APMAP, ATP2A2, INPP5K, LHFPL3, JAGN1, ROGDI, SULT4A1, HAGH, PAK5, ALDOB, ITIH5, CD47, SARM1, CTH, DVL1, AP1G1, TGFB1I1, CCNYL1, LRRTM4, VPS37C, PLCB4, WDR37, TMEM132E, MTFMT, MIEF1, MTURN, ACO2, YWHAE, ABHD6, SPATS2L, MIA2, PLCL2, AP2S1, GAS2, GPX4, MRPS18B, CADM2, GRM7, USP25, PRR36, KCNA3, JAKMIP3, WDR41, CBR4, PRKG2, PDE10A, DIP2C, HCN1, IKBKG, TLNRD1, SMAD1, NIT2, DCUN1D3, CIAPIN1, HYCC2, VPS29, STK38, ECEL1, NDUFC2, CLIC5, GLCCI1, MSH2, GTPBP8, SLC4A7, UBXN7, AMER2, TNC, HSPA9, NDUFA2, VSNL1, IQSEC3, PPP4R4, RSBN1, ABL2, ACTN4, SMAP2, SPATA2L, CPSF7, ELP2, CRNKL1, UNC13C, TUBGCP2, SYT6, MCOLN3, DYNC1I1, FAM107A, NDUFA12, N4BP1, COX7A2, BIRC2, ARHGAP32, GLE1, CTNND2, ANKRD54, RASAL1, RADIL, AP2A1, SYNGR1, WDR44, STXBP1, CNOT10, SMNDC1, UBE2B, WASL, CC2D1A, SRGAP2, PGM2L1, TENM4, GCH1, P2RY12, VDAC1, MEST, CIT, TXNDC15, RAP2A, ATP6V0A1, CNTN1, CCZ1, HNRNPDL, AAK1, DNAJC27, GRM3, DNAJA4, CRYBB1, CTTNBP2, SMCR8, FBL, EPHB2, TUBB2B, AP3S1, ABCF1, MYL12B, GDAP1, CLEC2L, ANO3, MAP4, TXN2, SYNJ1, IPO7, DMXL2, LSAMP, CCDC127, PLCB1, UBE3C, CASTOR2, GRM1, CTBP1, CACNA2D1, ASAP2, PTK2, ATAT1, NEO1, PI4KA, MARK3, LAS1L, ARHGAP35, MB21D2, AJM1, FRMPD4, RRP7A, ATP6V1F, URGCP, PTPRF, CNTN3, CRK, ADD2, CORO1B, ATP2B1, AGBL4, MTERF2, LYSMD1, SPTAN1, VPS11, FRS3, C12orf57, CCDC136, HSPH1, NUP214, EHD3, PEX5L, MRPS27, TLN2, PRKACA, PRKCB, CCT3, RPL37A, SPATA2, DBN1, TPK1, ABRAXAS2, NDUFB10, LARP7, LIN7A, ATP1A1, CAMSAP2, ROCK2, PDPK1, DYNLL2, GSN, AP2M1, RANBP9, PPFIA2, ALG13, ARPC2, CALB2, CYFIP1, SRC, MBD2, SMPD1, ZFYVE1, STX1A, ENO3, ACAP3, MT-ND5, CRPPA, PICK1, SEPTIN9, NANP, CLOCK, DCUN1D1, NXPH3, CRTC1, POMC, UNC13A, ADCY1, EFR3A, TOMM22, S1PR5, PYURF, SLC2A5, NEDD4L, MRPL1, FAHD1, PRRT2, CROCC, KPNA1, TBC1D23, SLC22A23, STK4, MRPS9, PPP3R1, FAAH, CYRIB, IRF2BP2, GRID1, TIMM44, SPTBN4, PPP2R5C, SUGP1, PPP2R2D, OTUD7A, MPV17L, GOLGA3, COASY, KCNB2, SKIC2, ALS2, GCC1, NDUFV2, MIB2, NCKIPSD, MTUS2, ZBED3, MRPS5, NEXMIF, LYRM1, QRSL1, PDK1, GAS7, GATC, MTX3, SH3GL1, CS, DAAM1, IMPDH2, CDH4, DPP6, NECAB1, TSPOAP1, DSG2, NEFM, HSPA12B, CXADR, ABCC8, LYPD1, CD81, KCNMA1, API5, ADSS2, STXBP5, EPN1, CBR3, SLC4A3, DDHD1, CEP290, EPB41L3, ZYG11B, PDXP, IRAK1, RSF1, HSPA12A, DRG2, FYTTD1, SLC8A2, NOLC1, SLC16A7, CYTH2, GABRG3, EIF4G2, RABEP1, PDE9A, SLC13A5, PRPF40B, UCK1, TBC1D1, SERINC5, OLFM1, UQCRH, OXSM, TTC19, SMARCA4, RAPH1, GLG1, COPS7B, HELZ, CBLB, CELF6, ATXN3, EFR3B, PPFIA3, DDN, ARFIP2, TNR, PIK3R2, DNM1, CA4, SLC6A4, MAP2K6, CD200, SNRK, ALDH1A1, RAB11FIP5, NDEL1, SLC25A40, TNK2, NDUFS4, CARM1, NETO2, NWD2, AGPAT5, MMP17, RAB3C, WDR13, FLYWCH1, BIN1, NPR2, SNAP29, MAP2K1, SLC9A5, BTBD17, CTNNB1, PRKG1, TANC2, EEA1, CDK15, TRRAP, GABRB3, FBLL1, CYP2S1, ATP2B2, CARMIL2, FRRS1L, NDUFA1, HSDL1, DOC2A, RPS17, UBQLN4, LONRF2, MRPL34, DNAJC28, AGK, DUSP14, HNRNPA3, GNG2, ANK2, SPIRE2, LMBRD2, WAPL, EXOSC9, HAP1, EXOC8, LCK, MTSS2, OSBPL1A, LGALSL, GPM6B, NTNG1, PPM1A, DOCK11, CNTNAP4, PHF2, TUSC3, WASF1, SLC6A3, KPTN, FAM241B, SHANK2, CCDC43, OXR1, RALGAPA2, POLR2A, TASOR, ARAP3, OXCT1, SYT7, LRRC7, MTCH2, CTNND1, SYN2, ANK3, CBLN2, TAOK3, RYR2, TFG, CDS1, RNF220, NRP2, DGKB, GRIK4, PCDH1, GNB2, DNAJB5, SYNPO2, FH, RTF1, ARC, ANKS1B, ADGRB1, MFN1, TTYH1, MTAP, INPP5B, SETD7, UNKL, CNTN6, COPS2, RTN3, FAM217B, LINGO3, CSMD1, PIK3CB, PTPN9, STRN, MAP3K10, DNAI4, IARS2, SIRPA, ARL5A, NME3, SHANK1, AGAP1, NDUFA11, AP3B2, CYTH3, NRN1, TTC1, RAP1A, DMWD, ABHD10, SDF2, RPH3A, SNCG, TRAPPC4, TACO1, RAF1, NSMF, SBF1, THTPA, WDR20, ZNF318, SLC1A1, NPEPPS, TIA1, PPP3CA, EFL1, RAB15, BAIAP3, CDH12, HDLBP, IFT56, IQSEC2, NCKAP1, POMGNT1, NDUFAF3, CDA, PDPR, UBE3A, BSN, NRXN3, GIT1, ABAT, SLC32A1, LRRC8C, INPP1, CNNM4, MAP2K4, KGD4, SLITRK1, BAG5, SEMA6B, NID2, CDH13, UBFD1, MYADM, SH2B1, CAP2, NT5M, HERC3, SERPINE1, SH2D3C, NOL8, ADAP1, SLC30A1, CLASP1, TMEM94, ARHGAP33, RAP1GDS1, ARFIP1, HRAS, STX1B, NDUFAF5, PPP1CC, PANK4, SRPK1, HNRNPA0, USP13, LRRC4C, DYNLRB1, FAF2, MME, MAT2A, IFT25, SNX30, DCUN1D2, CNTRL, NCAM1, ALCAM, GNG7, SLC4A4, AKAP5, DNAJC5, SEPTIN8, LRRC14, PPP1R3G, MAGI3, LRPPRC, GOT1, CELF2, DYNC2I1, GRIP2, PPIP5K2, DNAJB12, LMF1, PDE1C, AKAP12, CAND1, LAMA5, VWA1, KCMF1, ALG10B, DDC, GAK, TUT1, PPP2R2C, OXNAD1, RAP2B, GPR37L1, ARMC8, HSD17B13, P4HTM, CTBP2, CEP250, TRIO, CPEB2, PPP3R2, RPA2, DROSHA, EXOC2, PLCG1, ZNRD2, HMGCL, PGK1, MTOR, KLHL12, MYCBP, CHD5, PDE5A, USP14, ARFGEF2, ANKRD63, PDE4A, ICA1, PHACTR3, LANCL2, STK38L, LRRC24, ATP5MG, AP2A2, PGP, EARS2, MACF1, MADD, SCN3A, TUBB2A, DHRS13, UNC5C, SEPTIN11, TMEM143, ZBTB7A, SELENOW, MAL2, ABLIM2, PDHB, MTO1, PCDH19, TMEM178B, STXBP5L, SDK2, SASH1, SLC25A51, NEGR1, NTM, NACC1, RNPS1, NUDT4, PANK2, OTUB1, PSMC3, AIMP1, MED30, ERICH3, ATP2B4, MSI2, ILDR2, MARK1, MAPK11, ATP6V1B2, PPP1R16B, SPAG1, CLDND1, CHRM2, OPCML, REEP2, PCDH7, SERPINB8, TSPAN2, PTPRE, CEP41, MAP3K7, MPP3, RGS14, MRS2, GNB5, UBE2N, CLPP, RNF141, NAA25, RAP1B, KIAA1217, CDKL5, NRAS, GABBR1, CISD3, PTGR3, CADM4, NT5C3A, PRKCE, TK2, MRPL23, MAP7D2, MT-ATP6, CTNNA3, PDE1A, PABPC4, FRS2, CORO2A, DYNC2I2, HCFC1, CPM, PCBP2, WAC, DDX39B, ATP1B3, AMPH, MRM1, ANKRD50, BANF1, PPP2R1A, GPM6A, DPYSL5, DYNC1I2, NCS1, PTPRO, GPHN, IMMP2L, HTR7, TMEM201, ARHGAP25, TPRG1L, CASKIN1, TCP11L1, AKAP10, ADORA1, HAX1, UBE2I, CNTNAP2, XAB2, EPHB3, HINT3, CHRNA4, CBLN4, MROH8, PLXNA4, TUBAL3, RIOX1, UBXN2B, SLC7A8, FBXO41, RHOT2, PHLPP1, ERC2, TRIM9, PRKAR2B, CAMK2N2, NDUFAF1, SIRT2, NECAP1, KCNAB2, LRRC57, DZIP3, NOP16, LRSAM1, SPEG, SHISA9, CAPZA2, CCT2, SEMA4B, GMPPB, TUFM, ARHGAP44, GRIPAP1, SEPTIN5, RGS7, SV2C, ZFC3H1, DYNC1LI1, SRGAP3, SLC25A22, MRPS2, HSD11B1, GPD1L, MYO5A, OTOA, ABCG2, RIMS1, GRIA2, AP1M1, RNF7, ALDH5A1, CADM3, SCAMP5, PPP2R5B, NDUFA5, PITPNM2, TSLIG3B, PAK4, SLC30A10, LUZP1, PFKL, DDI2, TTC9, CYFIP2, MUL1, MAP2K5, ZSCAN26, PPP3CB, TWF1, SNPH, WWC1, SHF, MLIP, MAP1LC3A, MTMR1, CLIP1, SAMD14, DCC, CACNA2D3, SLC6A5, ITSN1, TWF2, JCAD, DHX9, IK, MSRB2, FN3K, DPP10, ATG5, PTCD3, UBE2L3, PCDH17, DYNC2H1, MICAL3, SLC27A2, TTC7B, RIMBP2, STXBP4, BCAM, TTN, VPS8, SGIP1, DIDO1, LAMC1, AUH, CLIP4, DIAPH1, LRFN1, PLPPR4, GNAO1, ARHGAP20, SYNGAP1, KANK4, SVOP, RTN1, GRIK2, KCTD21, CSMD2, PRKCH, COL4A2, B3GLCT, DCLK1, KRIT1, NDUFB7, ASCC2, DNM3, MRPL50, CYLD, CDH6, ATP6V1D, SEMA4A, DDX50, RNF31, PPP2R5E, SCN3B, IRGQ, PLXNA3, RAB25, TTC27, MRRF, MAPDA, SHC2, PRKCI, NECAB2, EFNB1, HDAC3, PMM1, DGKH, SORBS2, OSBPL3, CPNE5, HNMT, IQGAP2, SYT17, LINGO2, NT5E, GDE1, MRPS35, LYRM7, OXA1L, SFXN1, SLC39A10, RPTOR, KIF2A, MAP4K5, CBLN1, DNAJC11, ACOT9, ATP6V0D1, R3HDM2, GPR158, UBE2Z, CNTFR, CDH20, CAPZA1, BRSK2, TMEM263, SFXN3, TCP11L2, PLCXD3, SH3RF1, SMARCD3, NAXD, RBFOX3, ASTN2, CFDP1, ASPHD1, KCTD16, TRPC4, MOSPD3, ABHD11, PDE1B, DAB2IP, ZDBF2, ZNF706, MTCL1, NIPA1, ISCU, MPRIP, COMMD6, YKT6, COA6, PPFIA4, NDUFV1, TESK1, TMEM33, HSPG2, FAF1, ATP6V1C1, IFFO1, NFASC, TUBGCP4, HPCAL4, PRKAB2, ESYT3, PHF6, MGRN1, PALMD, TH, CHCHD6, ARPC5L, COX20, DNAJA3, PSD3, LYSMD2, RIPOR1, CAMK2G, HSBP1, FBXW5, ENTPD3, PDCD11, TBC1D10B, SLC29A1, SLC24A4, ACHE, SERGEF, IMMT, ATP1A3, BCKDHA, CHAT, SLC2A3, ADCY5, PIP5K1C, RYR3, IGF1R, MEF2D, RGS17, NSF, TIAM2, PRUNE1, PREB, MTFR1L, TFB1M, EPS15L1, CTNNA2, STRN3, SLC9A1, DNAJC9, DNAJC6, TTBK2, CRMP1, SH3GL2, SHROOM1, APBB1, BBS2, PALM, GAR1, GUCY1A1, GARNL3, GNAZ, GNB1, SYMPK, CYTH1, TNPO3, PLXNC1, SORBS1, ARL15, CYC1, OCLN, ADAM22, PLCH2, LTN1, MTREX, HOMER1, LY6H, PURG, OGDH, NETO1, DUSP7, SOS1, CADPS, L1CAM, RPS6KA3, CEP170B, NDUFB3, HNRNPH3, DNAJC30, SHROOM2, CLTC, GPAT4, CHML, EML6, CAMK4, PIN4, THOC6, RAP1GAP, HSPA1B, SHISA7, PICALM, STAC2, INSR, HSPA4L, POU3F3, CDK17, AP2B1
Column: ADVS-12-2409318-s002.xlsb-TableS19-Unnamed_12

Genes (396): MVB12A, NUMBL, PRRC2B, BOLA3, ELAC1, KDM6A, PDLIM3, EPB41L4B, YJEFN3, SLC9A7, ENAH, CALD1, PITHD1, STRIP2, FRY, RFK, RPL21, RING1, RMC1, GRIN2D, SYNE1, PGBD5, ENO1, RBM22, VPS28, NFXL1, UFSP1, CHCHD7, GK, RHOF, MRPS15, CKM, SEPTIN3, CARMIL1, CAMK2D, GPS2, RAB11FIP2, LACTB2, PPIE, CARTPT, IGSF1, UBR1, GPRASP1, SRCIN1, FKBP3, UBAC1, RIMS2, METTL16, PCDHGA9, MTPN, SDHB, NUP188, ALDH1B1, SHD, MTIF3, UBXN4, ZYX, OLFM2, POMK, CPNE9, TTC38, TPP2, THAP11, CHCHD1, DPH6, SPTBN2, ARFGAP3, ACVR1B, CNOT11, MRC1, SAFB2, DOP1A, SMU1, GLS, RANBP2, GLRX2, NEU4, MADD, PTPN4, PIK3CD, RRAS2, DOCK6, HARS1, ISCA1, CALHM5, STX17, VMA12, ANPEP, CUTC, SLC18A3, CDH5, UCHL5, VARS2, PITPNM3, SMPD2, STAG2, TTC3, NCLN, ATE1, THNSL1, GNA11, ATP6V0D2, TRHDE, PROM1, MUSTN1, CGREF1, DNAJA1, LNPK, ABI1, EXD2, NAXE, WDR7, RPP30, ELAVL2, CUEDC2, ACOT8, POLR2B, PHACTR2, SESN3, DUSP28, LUC7L3, SLIRP, GAP43, PPP1R16A, RNF40, HNRNPH2, ARHGEF17, CORO6, HABP4, GRIP1, MRPL48, GDPGP1, PPP1R11, BASP1, RAD21, GATB, RIMS4, GNG13, MYL9, VPS13A, CAVIN2, STRBP, USP47, SLC25A27, NEXN, ACTR3B, TAMALIN, FAM8A1, ANKS1B, NTAQ1, CACNA2D2, ALDH7A1, PCLO, PHF21A, GMPS, PFKFB4, ERCC3, ZNF483, METTL26, EIF2S1, LMNB1, DNM1L, GRIK5, ENSA, FXYD6, EGR3, SMARCC1, PGS1, MBOAT7, CACNG2, ITCH, PAFAH1B2, MRPS33, GNB4, EIF4G3, DOK4, EXOC6, DCTN6, MAPK8, PPP1R21, NDUFV3, MIA3, HECW1, NBN, PPP1R2, TBC1D19, PCSK2, ADD1, AP3M2, MFF, BOLA2, PRPSAP1, TATDN1, SP3, RASA2, ALDH6A1, KAZN, PEX11B, DENND4C, MEX3C, MAGEE1, ATP6V1E1, MMUT, MAT2B, HTT, FMNL3, DGKZ, CD93, RAB6B, GPATCH1, SMCHD1, SPAG9, PLXND1, SLC17A8, SMAD2, NEK4, CLTA, NDOR1, SAXO6, SH3KBP1, LYRM4, SLC27A4, NAPB, RMND5A, ADD3, MRPS12, TMEM121B, THNSL2, COPA, COQ9, GUCY1B1, IPCEF1, KIZ, CLTC, SH2D5, RAN, VTA1, NEFM, GPRIN1, XRN1, TRMU, GJC3, PIN1, KRT6A, OGFOD1, SHPRH, FRG1, CELF4, PHF24, ZNF385A, SLC39A6, FABP3, SGSM3, KCNK2, KLC2, CD38, NNT, CHMP6, BNIP2, AGAP2, ESD, ACTN2, BTF3L4, GLO1, SPRYD4, WBP11, WASF3, FAM120A, MRPL51, TMEM260, AIDA, AFG1L, PIKFYVE, SYNGAP1, CTU1, MXRA7, NDUFS5, XKR4, IDE, ABLIM3, ACE, TMEM222, CLTB, ATP2B4, MARK4, HECW2, YTHDF1, PTEN, GPC5, POLDIP3, SYTL2, AJAP1, LAMA4, NDUFAF8, CSMD3, ACTN1, SHANK3, CIRBP, RAC3, LSM8, MRPS6, LUZP2, CNN2, ECHS1, ATP5F1E, GRK3, CHCHD3, SYNPO, ATP2C1, CLK2, DERL2, RPRD2, MRPS21, EIF2D, LNPEP, SLC25A24, AKAP9, MAP3K12, ATN1, ATP6V1A, TARS3, CASK, PAOX, FXR2, ATCAY, ACTN4, MAPK10, KCNN2, ZNF704, GNAL, BLTP3B, UROS, PCBD2, PAK6, PLEKHA5, PPP3CC, MRPS17, PKIG, GLYCTK, RAPH1, DLG2, SLC6A7, RNPEP, DYNLL1, NME7, GBA2, NGEF, CPLX1, ATP5MF, SHISAL1, CCDC186, SHISA9, PTPN5, MIB1, TRIM32, RPN2, MRPS7, PRPF3, FLOT1, NUBPL, SCAMP1, KLHL3, SLTM, CHMP2A, ATPAF2, FMC1, PACS1, IRF2BP1, MPP2, TAPT1, USP11, EPB41L1, ATP2A3, MIB2, MINDY2, CSNK2A2, FHOD3, WDR1, IFT46, CPNE1, RAB28, NIPSNAP1, RHOA, SMAP1, SLK, SDK1, TMEM259, MDM4, CNIH4, GRAMD1B, CPEB4, BAIAP2, DMAC2L, LMO7, DUSP12, TOP2B
Column: ADVS-12-2409318-s002.xlsb-TableS19-Unnamed_13

Genes (194): MRPL30, PDE11A, PHF3, SKIC8, RNF146, DBNDD1, GRK5, SGIP1, MAP4, SEPTIN6, TEPSIN, PPP6R3, ASPHD2, PSMA3, TOM1L2, NRXN2, ADGRF5, PTPRF, COA5, MYL6, TUT4, MAP2K2, HDDC2, UNC45A, RPLP2, REPS1, COMMD9, AKAP1, TMEM229A, SNX16, PSMG3, TMEM126B, HMGN5, PFKM, CEP68, MTPAP, PRPF40A, ABHD17B, RBCK1, ZWINT, BMPR2, FAM114A1, GDPD5, BLTP2, EHBP1, SYNRG, LYPLA1, RFT1, PLEKHA2, METTL3, REM2, PPM1H, RBM28, HMGCS2, DTNA, MIMS2, UAP1, MLST8, TBC1D24, UBE2G1, KCNJ10, STON2, BAP1, HNRNPH1, BCAR3, CAB39L, PACSIN1, F2, SYBU, LDHD, PTGFRN, ATP6V0A1, ZFR2, CDH9, NANS, SNRPE, RBM15B, CHMP5, COX5B, EPHB1, PCBD1, PSMD10, PCP4L1, EIF3F, RGS8, TBC1D8B, DAP3, ZC3HC1, TSC22D2, PRKACB, ALDOA, SBNO1, ANXA1, RGS9, EWSR1, SPAST, CHEK1, PGLS, NDC1, MTMR14, USP9X, NLRX1, PGAM2, KCNB1, RASGEF1A, ZBED5, SDR39U1, GSTK1, ME2, TECPR1, SDHAF3, LYPLA2, THY1, CSTF3, GAL, HDGFL3, CUL7, DGKD, MRPL20, METAP1, SHARPIN, EHD1, DAB2, SLC25A23, SLC30A5, SETD3, SLC6A11, USP7, DGLUCY, PFDN2, PRDX3, RALBP1, PRMT8, SAE1, USP20, NDUFAF2, GRAMD4, SSBP1, PYCR2, SCAI, RPS6KB2, MRPS25, RC3H2, KATNAL1, MMRN2, OSCP1, EXOSC2, NRM, FOXRED1, IGSF3, SAP30BP, FGD1, SRR, FLII, GRK6, MOSPD1, SNCA, ALPL, SPTBN5, COX4I2, SDHA, SNX15, NAP1L4, KATNB1, TRAPPC10, ABHD5, RASGRP2, ATL1, NCAM2, CDC27, LAMB1, SRPK2, FAM234A, RTN2, MYORG, DCAF12L2, SLC25A32, GRIA4, KCNIP2, CAMK2G, FZR1, RXRB, YES1, CALM2, FN3KRP, DKC1, IMPDH1, CHCHD10, PAK1, ZFAND2B, CDH2, GMFG, KCTD17, IGLON5
Column: ADVS-12-2409318-s002.xlsb-TableS19-Unnamed_14

Genes (184): GET1, NAT14, TBC1D12, OTUD4, NOCT, MOCS2, NWD1, PGM2, PDGFRB, TPT1, PDCL3, PDCD5, RPS6KA2, CWC27, DHRS7, KRT18, LMF2, PREP, PRPF19, ANKRD45, DPH5, CACNB1, PEBP1, MSI1, KDM5A, CAST, PABPC5, CARNS1, ZNF703, RETREG3, RAB1B, ERLEC1, VPS13D, SEC14L1, SNX6, PHYHD1, PTPDC1, EDEM3, GMFB, MRPL13, TRA2B, DDX21, GABRB1, DES, COPS7A, INPP4A, PSMC6, PLEKHD1, QRICH1, COL1A1, U2AF2, RWDD2B, PTPRS, CSHL1, SSB, NAA50, AMFR, NPTXR, NAPA, SEMA4D, SCYL2, KHDC4, RGS4, VPS4A, PMM2, RTN4, GSTT2, TAMM41, CCDC88A, IAH1, COX15, ARHGAP23, PDCD2, TIMCC, SORCS1, KRT8, ASL, PDF, PCCA, RPS6KB1, SSR3, UGP2, ARHGEF10L, SYNGAP1, EXOC3, STAT5B, GAB2, HCCS, GTF2H2, LRRC40, C1QL3, EMC10, GSTT1, PRPS2, RUVBL1, EIF4E3, UGCG, SUGP2, JAK2, LRP1B, SEPTIN12, QARS1, DOK5, CRAT, SH3GLB1, AKAP13, BIN1, TPGS1, USP34, ACTC1, KCNA4, APRT, MMGT1, PIP4K2A, RAB4A, MARS2, DAPK3, CXXC1, PDYN, SDHAF4, YBX3, NKIRAS1, HMGCS1, PRPF38A, EIF4H, PPP1R1A, PPM1K, PCSK1, SPTLC1, KHNYN, GTF2H4, NEU1, SEC11C, RAB39B, PRRC1, ANP32E, COQ7, SLC25A20, SRSF11, REX1BD, ARMC6, SLC4A2, SANBR, DNAH11, SLC25A21, VPS4B, PCMT1, SERPINH1, SNX8, IQSEC1, KCNJ13, GNPAT, PTCD2, KLC4, AREL1, GOSR2, PPIL3, TRAK1, CFAP20, SLC16A2, UBE2G2, NPRL2, UCHL3, ATP5ME, UBL7, TSG101, CAMLG, TBCD, DPP4, SPRYD7, TMEM132A, PPP1CA, AVP, ADH1A, H2AC25, CERT1, PYM1, CALB1, PIK3R1, VMA22, GRHPR, RPS6KA5, NUDT16, SRPRA
Column: ADVS-12-2409318-s002.xlsb-TableS19-Unnamed_15

Genes (260): PTPN11, ATL3, HEBP2, TCAF1, TP53BP2, ETFA, TSPYL1, SELENBP1, DMD, ACP1, MOCS3, CHN2, KYAT1, EPM2A, COG3, SIRT3, HSD17B10, DDX47, RDH13, KCNAB1, GPLD1, HIVEP2, RTN4IP1, SMPD4, ZFR, AAR2, INTS11, S100B, EPHA5, STAT6, PLSCR3, ATP5F1D, SEC22A, CLTA, SKIC3, MYL6B, RBM27, SH3GL3, VDAC3, PLCD1, HDAC10, CNNM3, NUDT18, RANGAP1, FKBPL, MRPL40, IRF2BPL, INTS4, NCBP3, TBC1D20, KDM1A, KBTBD4, KLHL2, GDI2, PPP1CB, EML1, TLCD3B, TPGS2, TRMT112, FDX2, ANP32B, CDK5R2, SRSF9, CETN2, DNAJB4, TSPAN9, POLR2L, GTF2A1, ERCC2, DENND6A, AVEN, RPRD1A, ATP11A, PXMP2, AUP1, ABCD3, ACAA2, ME3, RSRC1, CTC1, SMG9, ALDH1A2, EPG5, CCAR1, POLR2G, CNOT12, NASP, RIMS3, EIF4E2, NUDC, SUSD2, MYOF, MRPS26, GATM, VRK3, SNRPG, RMDN2, ATP12A, AOC3, SEPTIN8, MTMR3, ZNF365, SRBD1, RBM6, GAPVD1, MRPL49, NEFL, RPS15A, KCTD12, PDE6D, WDR47, WWP1, DDX6, ILKAP, MACROH2A1, MRPL12, CDH18, PDHA2, GORASP2, MRPL19, RPL23, OXSR1, CCDC88B, PKD2, EPS8, MCTS1, AHCY, CNTNAP2, RNF112, GRM8, GUF1, USP24, MED16, COL12A1, SYNJ2BP, MRPL10, NALCN, MRPL3, CGGBP1, CSTB, HDAC8, TFCP2, GAPDHS, FASTKD1, KIF21A, ADGRA1, UQCC1, PODXL2, GSTM4, FRMD5, EEF1AKMT2, DRAP1, PRKCZ, NIPBL, CYGB, SH3BP1, MRPL17, CELF1, MIGA2, COL6A1, PRKCD, ENY2, TMED2, ZCCHC18, PCK2, CASP6, PATJ, PTAR1, FBXO7, POMP, SLC25A35, H2AC20, ERGIC2, DNLZ, UNC119B, SLC25A13, MTA3, MRFAP1, CA2, GJC2, ZHX2, RRAGA, RWDD2A, KLHL15, PNPLA2, USP38, XXYLT1, IPO8, DIXDC1, HSD17B12, DOLK, CCDC6, PTPRR, UBE2K, TMEM130, HIP1R, COBLL1, ATP5F1C, TPBGL, ACADS, FGFR1OP2, WDR45, ENPEP, GFUS, DIP2B, MICU1, NUP35, VMA21, GIPC1, ENPP6, ICAM5, MRPL37, SEC13, RPAP3, NUP107, SLC25A5, YLPM1, COL6A2, ERGIC1, FTO, RPS3, AFG3L2, HDHD2, RDH5, ACADSB, RABGGTB, TMEM245, PTPMT1, SLC27A3, CRYBA4, EXOC6B, TOLLIP, DCP1A, SEC23B, DDX39A, RAB6A, MBLAC1, PXK, ZZEF1, EIF2AK2, WWP2, HTR3A, SCAMP3, BMAL1, STARD10, ANKRD13D, ARF5, RPS6KA1, IMPA1, WDR19, PDK3, WDR6, VPS26B, NPHP1, CPNE6, TRMT11, RAVER1, WDFY2, SEZ6L2, GLRX3
Column: ADVS-12-2409318-s002.xlsb-TableS19-Unnamed_16

Genes (131): GAD2, RAPGEF2, SCPEP1, AP3D1, PDP2, LHFPL4, IBA57, MTR, ARL6, NACA, ZSWIM8, TRIP12, ZNRF1, PAPOLA, NIF3L1, RBM39, NSUN2, LAMA1, TBR1, RABL6, SEC22B, NOVA2, NRBP2, RBBP5, COL18A1, PFDN4, FADS1, RPL27A, SCYL3, PI4KB, CAPN7, TRIM28, VWA8, REST, FRY, PTPRD, UBE2A, ANAPC4, NECTIN1, DUSP3, PSMD4, ADCY6, RHEB, ANTKMT, TNS1, TANGO2, PIGU, ILF2, KCNH3, FAM120C, C2CD4C, EID2, MED4, RSPRY1, PUM2, PIGS, KCNJ16, DIP2C, ACOX1, HSDL2, GBE1, SH3BGRL2, AIFM1, MMAB, NDUFAF7, LIG3, STT3A, KLHL4, SNPH, KCTD4, CDK9, SF3B3, RAB3D, MPI, UBTF, BRK1, CDH10, XPO1, EIF3B, TRAPPC12, ZC3H7B, PENK, PCP4, HOOK1, XRN2, NAA15, NFKB1, NOL6, DDX46, ACAP2, TRMT6, RAB30, RBMX, SEPTIN10, UNC80, EHD2, LRRC73, ITFG2, TMOD1, CAMKV, ATP5PD, EIF5, USP46, DDX5, MAD1L1, KCNMA1, SZT2, RPS6KA4, KLC3, FBXL16, GRIA1, ATG4B, YIF1B, MAPKAP1, NUP88, CCDC149, HPCA, SPTLC2, UBXN6, GDA, SEC24D, B3GALNT1, GIGYF1, INTS3, GRPEL1, INPP5A, RAB40B, PRPF4, ELFN1, KIF5C, HNRNPM
Column: ADVS-12-2409318-s002.xlsb-TableS19-Unnamed_17

Genes (268): SCO1, GRIPAP1, ETNK1, BABAM2, ABTB2, TPPP, FAM114A2, TIPE3, GLS, HUWE1, FAM169A, SRP68, MAPK7, COQ3, STIM1, PHF8, SRP72, COPS6, PSMD14, TAFA2, LRRC75A, TSPAN18, ABCG1, TMOD3, LIAS, PIP4K2B, H2AC21, DLG4, NDUFS1, SLC17A6, BCS1L, MPPED1, SLC38A12, PMPCA, FUT8, ALG1, CACNA1A, POLR2C, SYN3, HERC1, USP8, ARHGEF25, CFL1, QDPR, FKBP1B, DNPEP, GSTA4, GLRA3, PNKD, PSMD7, TDP2, TBL1XR1, ACTR2, LRRFIP1, SLC2A1, ADCY8, TPRN, HPCAL1, RBBP9, NSFL1C, PIH1D1, AVL9, MAGED2, ARIH1, IFT52, MDH1, RAC1, EHHADH, PRXL2A, CCT4, PKN2, NCOA5, SNX24, NUDT17, MED17, ATP6AP1, TMCC1, PARG, PCBP4, TUBB4B, LIPT2, TCF25, ARL10, PDCD10, INTS10, NUP37, RNF2, PLPPR3, CFL2, MTMR6, JAKMIP1, SCAF1, PPCDC, ABHD16A, CPTP, ARF4, SNX7, DEPDC5, ARHGAP5, U2AF1, NF1, DDT, NUP155, CRABP1, APC, HDHD3, NFIA, UBASH3B, MTHFD1, FAM171B, UQCRFS1, NUP210, NUP133, DR1, GART, STRN4, COPS4, AARSD1, ZCCHC8, RASIP1, NBAS, FHIT, SAR1B, SYN1, TMEM163, ATP1A2, GGPS1, UBR3, SNX19, GOPC, DEF8, OTOF, PRKCA, LANCL3, CYB5B, MID1IP1, CBR1, USP39, RO60, ACAT1, KCNC4, ARPC1A, STK26, HACL2, WNK2, PDE12, ADSL, KCNIP1, ZC2HC1A, AAMDC, SMAD4, SNAP91, AP3S1, BSDC1, CCNY, TRAPPC11, DDHD2, IDH3A, CCDC120, PDS5B, LRFN2, LRRC4, SLC38A1, USP35, EDC3, SUN1, MTCH1, BCAR1, UPRT, GALNT1, POLR2M, NCDN, TIMM50, BTF3, NID1, SNCB, ACSS2, RCOR3, B3GALT6, KLHDC10, MYO9A, MED7, URI1, PHF14, ITFG1, ACTL6B, TMEM109, RAB22A, UBLCP1, TPH2, TMX3, IDH3G, MYCBP2, CMBL, BAG6, EFHD2, FDXR, TRMT1, CABP1, RWDD4, UBE2D2, KCNAB3, RCC2, THSD7A, KBTBD8, LCLAT1, AHCTF1, ADHFE1, LRRK2, STAM, CEP97, NGLY1, MTTP, GRIA1, ESYT2, DBT, CNOT3, F3, PRKAG1, DOCK4, SNRPD3, DCAF7, KTI12, GSDME, SDHAF2, EIF4G1, LRFN4, SCCPDH, SF3B2, TRAPPC8, PRKAA1, HSPA4, KBTBD2, PFKP, TRAF3, GNAI2, TXNDC5, FOLR1, CNTN2, PHACTR4, FAM110B, CIAO1, ERC2, INPP5J, VCPIP1, ANO4, CCDC50, RFC2, NMNAT2, ATL2, ARFGAP1, TMEM59L, MAPK4, RAB10, MRPL38, NLGN1, ALAD, CTU2, BRINP2, FYN, EGLN1, HINT1, PAK2, MBLAC2, ZFYVE19, AGO2, PSMA5, RAB23
Column: ADVS-12-2409318-s002.xlsb-TableS19-Unnamed_18

Paper: PMC12120748 (part 2 of 10)
